Paper: PMC10025971 (part 16 of 16)
Source: Rummagene, which extracts columns of genes from supplementary tables. Genes are given as human symbols even where the study used another organism, and not in the table's order.

Column: mmc16.xlsx-THYM-Var2
Caption: Table S15. DNA methylation changes of mRNA in the high CPI group across TCGA 33 cancer types, related to Figure 5
Genes (901): ABCB6 ABCG1 ABHD2 ACER3 ACKR3 ACP7 ACRBP ACSM1 ACSM6 ACTR3B ADA ADAM2 ADAM32 ADAM7 ADCY7 ADGRB1 ADGRE3 ADH1B ADH1C ADH6 ADM5 AEBP1 AGER AGFG1 AGO1 AGXT2 AHCY AIF1L AKAP12 ALDH3B1 ALDH5A1 ALDH7A1 ALOX5AP AMPD3 ANKH ANKRD27 ANKRD28 ANKS4B ANLN ANO3 ANXA11 ANXA2 AOC3 AP2A2 AP5M1 APBB1IP APEX1 APOA1 APOL6 AQP5 AQP8 ARAP3 ARHGAP23 ARHGAP24 ARHGDIG ARNT2 ARPC1B ARRDC1 ARSA ARSJ ASAP1 ASAP2 ASPNAT ASPRV1 ASS1 ATL1 ATP2B3 ATP5F1D ATP5MC2 ATP6V1F ATXN7L1 AUH AURKC AXDND1 B3GALT2 B3GNT4 BAG2 BCAN BCAS3 BCL9 BCO2 BFSP1 BICC1 BICDL1 BLK BMERB1 BMPER BOLA2 BRCA1 BRF2 BRI3BP BRS3 BSDC1 BTBD1 BTC BTD BTG4 BTNL2 C10orf105 C12orf42 C14orf39 C16orf82 C16orf90 C1QA C1QTNF8 C1orf122 C1orf198 C2orf69 C4BPB C4orf51 CA5A CABLES1 CADM2 CADPS2 CALML5 CAMK1D CAMSAP3 CAMTA2 CAPG CAPN13 CARD16 CARMIL2 CASP10 CASP14 CBLN3 CCDC175 CCDC197 CCDC60 CCL25 CCL3 CCN1 CCR6 CCSAP CD5L CD68 CD7 CD81 CD8B CDH26 CDH6 CDKL2 CDKN2B CDRT15 CEACAM1 CEACAM21 CEACAM6 CELF2 CELF3 CELF5 CFAP144 CFAP73 CFAP97D1 CFLAR CGB2 CH25H CHMP6 CHRM2 CHRNA1 CHRNA9 CHST15 CHST9 CIMAP1A CIPC CKAP4 CLCC1 CLCN3 CLEC11A CLIC1 CLPB CLU CLYBL CMC1 CNGA3 CNOT6 COL21A1 COL24A1 COL5A2 COL8A1 COLEC11 COLQ CORIN CORO1C COX5B CPA2 CPED1 CPLX1 CPT1A CRABP2 CRB1 CREBRF CREBZF CRHBP CRHR2 CRIP1 CRIP3 CRISPLD1 CRP CRPPA CRYAB CRYBA2 CRYBG3 CRYGB CSF2RB CSH2 CSPP1 CST7 CTCFL CTDP1 CTNNBL1 CTRC CTSL CUL9 CUX1 CUZD1 CXCL13 CXCL6 CYB5R2 CYP11A1 CYP2A13 CYP2D6 CYP3A7 CYP4F8 CYP4V2 DAD1 DAW1 DCANP1 DCTN6 DCUN1D3 DDR2 DEF6 DEFB116 DEFB125 DEFB128 DGAT2L6 DHH DNAH11 DNAH6 DNAJC21 DNAJC3 DNASE1 DNMT3L DOC2A DOCK1 DOCK5 DOCK7 DOP1B DPM3 DRGX DSPP E4F1 ECSCR EEF1D EFCAB5 EFNB3 EHMT2 EIF1AD EIF1AX EIF4B EIF4EBP3 ELANE ELMO1 ELOVL2 ENGASE ENO3 ENPP4 ENTPD3 ENTREP1 EP400 EPB42 EQTN ERBB2 ERGIC3 ERMAP ERN1 ETV2 EXOC3 F5 F9 FAAH FAM131A FAM169A FAM170B FAM177B FAM228A FAM81B FAM9C FANCF FBL FBXO42 FBXO5 FBXO6 FCER2 FCGRT FCHSD1 FCN2 FCRL2 FCRL3 FDFT1 FDX1 FGF12 FGF20 FGFR3 FHL2 FIGLA FIGN FIGNL2 FLACC1 FMR1NB FNDC7 FOSL1 FOXD1 FOXF2 FRMD4A FRMD4B FSTL3 FTH1 FUT9 GABRA1 GABRA4 GAL3ST4 GALNT10 GALNTL6 GAREM1 GARIN3 GATA2 GDPD2 GDPD5 GEMIN7 GFM2 GHDC GJA3 GJA5 GLOD5 GLYATL1 GMFG GNA14 GNG8 GOT1L1 GP2 GPBAR1 GPLD1 GPR119 GPR15LG GPR20 GPR4 GPR75 GPR85 GPRC5A GPRC5B GPX6 GRB14 GRIK4 GRIN3A GRIP1 GRM4 GRSF1 GSTA2 GSTM1 GSTT1 GSTZ1 GTF2A1 GTF3C3 GTF3C5 GTSF1 H2AC8 H3C8 HACE1 HAUS7 HBQ1 HECTD1 HELLS HEMK1 HEYL HIC2 HIGD1A HLA-DPB1 HLA-DRB5 HMBS HMGCLL1 HMGN2 HNRNPA2B1 HOXB2 HOXC10 HOXC4 HPD HPS1 HRAS HRC HRG HRH1 HS3ST5 HS6ST2 HSD17B2 HSD17B8 HTR1D HTR1E HTR4 ICA1L ICAM4 IDNK IFIT2 IGFL3 IGSF10 IL12B IL34 IL4I1 IL6 IL6R INHBB INS-IGF2 IPO8 IQCF2 IQCK IQGAP1 IRF9 ISL1 ITGB1BP2 ITGBL1 ITIH3 ITLN1 IVL IZUMO1R KBTBD7 KCNH1 KCNS3 KDR KIAA0232 KIAA0930 KIAA1549L KLF14 KLF7 KLHL3 KLHL35 KLK11 KRABD3 KRIT1 KRT19 KRT7 KRTAP2-1 KRTAP23-1 KRTAP4-7 KRTAP5-10 KRTAP5-9 LAMA4 LAMC2 LARS2 LAYN LCE1A LCE2B LCE6A LDLRAD3 LGALSL LHB LILRA4 LIME1 LIPC LITAF LIX1L LMBR1L LMF1 LMO3 LMO4 LRG1 LRRC2 LRRC26 LRRC34 LRRC4C LRRC8E LRRN4CL LRTM2 LSM1 LTB4R2 LTBP4 LTK LUC7L LY96 MAB21L2 MACROD1 MAD2L1 MAFF MAG MAGEA1 MAGEA4 MAGEB1 MAGEB2 MAGEC2 MAGEL2 MAP1LC3B2 MAPK10 MAPK6 MAPK9 MAST3 MATN1 MBD3 MBD6 MBOAT2 MBOAT4 MCOLN3 ME1 MECOM MED9 MEFV METTL23 MEX3D MFGE8 MFSD6 MGP MIA MIXL1 MLLT6 MMD2 MMEL1 MNDA MORC1 MORF4L1 MPP4 MPRIP MRPL23 MRPL34 MRPL42 MS4A8 MSR1 MT1G MUC17 MUC20 MUC4 MYBBP1A MYDGF MYH6 MYL2 MYLK3 MYO15A NAA10 NAB2 NBN NCKAP5 NDST1 NDUFA9 NDUFAF3 NEURL1 NEUROD4 NFE2L3 NFIC NHLH1 NKAIN4 NKPD1 NLGN1 NLRP1 NLRP2 NOTCH4 NOXO1 NPTN NRBP2 NRG3 NRN1 NT5DC2 NTMT1 NTMT2 NTRK2 NUDT17 NUP210 NUPR1 OBP2A OBSCN OC90 ODC1 OOEP OR11H12 OR2B2 OR2L3 OR2M4 OR52K1 OR5AU1 OR7C2 OR7D4 OR7G1 OR8B4 OR8D2 OR8J3 ORC3 OSBPL6 OTUD6A OTULIN OXCT1 OXER1 OXSM P2RY1 P3H3 PACS2 PAFAH1B1 PAX1 PCDH15 PDYN PDZD8 PELI3 PGAP4 PGBD2 PGBD5 PGLYRP4 PHAF1 PHF11 PHF19 PHOSPHO1 PHOX2B PHYHIP PI4KB PIERCE1 PIGB PIGX PIK3R1 PIP5K1A PKD1 PKLR PLCB1 PLEKHG4 PLEKHS1 PLGLB2 PLIN4 PLP1 PLPP7 PLPPR2 PLS1 POGLUT1 POLR1C PPAN PPARA PPFIA2 PPP1R26 PRAME PRDM13 PRRT3 PRSS12 PRSS33 PRSS55 PRTN3 PRXL2A PSG9 PSMD9 PSORS1C1 PSORS1C2 PSPN PTER PTGER1 PTGES PTPDC1 PTPRE PTPRM PXDNL QDPR QRSL1 RAB19 RAD1 RALY RAPGEF2 RASEF RASL12 RBM24 RBM46 RCN1 RCVRN RERG RGMA RGS9 RIOX1 RNF125 RNF139 RNF144A RNF182 RNF24 RPL10L RPL11 RPL4 RPL7L1 RPS11 RPS19BP1 RPSA RRP7A RSAD2 RSPO1 RSRC1 RTN3 RWDD2B RXFP2 RXFP4 S100A5 S1PR2 SAP25 SASH1 SAXO5 SBSN SCAF4 SCAND3 SCEL SCN4B SCN5A SCO2 SCRT2 SEC23A SELE SELENOO SEMA3C SEMA3G SERPINA7 SFPQ SGIP1 SGMS2 SH3TC2 SHC1 SHROOM1 SIGLEC10 SIGLEC11 SIGLEC15 SIGLEC7 SIGLEC9 SIK3 SIRT7 SKAP1 SLAMF7 SLAMF9 SLC10A1 SLC13A1 SLC13A2 SLC15A2 SLC16A3 SLC19A3 SLC22A2 SLC22A24 SLC25A17 SLC25A2 SLC25A20 SLC27A6 SLC2A2 SLC30A10 SLC37A2 SLC37A4 SLC38A10 SLC38A4 SLC38A5 SLC38A6 SLC39A5 SLC45A2 SLC46A2 SLC5A11 SLC66A3 SLC67A1 SLITRK5 SMIM29 SMOC1 SMTNL1 SMTNL2 SMURF2 SNPH SNRPB2 SOD1 SOX30 SP8 SPACA1 SPATS2L SPDYE1 SPEF2 SPINK2 SPINK7 SPOCK3 SPRED3 SPRR4 SPRY2 SPX SRM SRMS SRP72 SSPN STAR STBD1 STEAP1 STEAP3 STMN4 STUB1 SULF2 SVOP SYBU TAAR2 TAB1 TAL1 TAS1R3 TAS2R60 TASOR TBC1D3 TCF7 TEK TEKT2 TENM1 TEX29 TH THRSP THUMPD2 TJP2 TLCD5 TLN1 TLR8 TLX2 TM4SF1 TMEFF2 TMEM106C TMEM131L TMEM163 TMEM170A TMEM187 TMEM202 TMEM233 TMEM38B TMEM52B TMEM53 TMOD4 TMPRSS11B TMPRSS6 TMPRSS9 TMSB15B TMX4 TNFRSF11A TNFRSF17 TNKS TNNT3 TNR TOP2B TOP6BL TOX TPM3 TPP2 TPPP TPSAB1 TPSB2 TPSD1 TPSG1 TRAM1L1 TRANK1 TRAPPC3 TREX2 TRHR TRIL TRIM40 TRIM42 TRIM63 TRIM65 TRPA1 TSC2 TSNAXIP1 TSPO2 TSPYL1 TTLL13 TUBGCP6 UBA7 UBD UBE2E1 UBE2L6 UGT2B11 UNC45B UNC5CL URGCP VIM VPS25 VPS9D1 VSTM1 WDR25 WDR5 WDR72 WNT10A WNT5B WWC2 WWP2 XAB2 XKR9 YEATS2 YIPF3 ZBED8 ZBTB18 ZBTB39 ZBTB7A ZC3HAV1L ZCCHC8 ZDHHC15 ZFP36L2 ZFP62 ZFPM1 ZFYVE27 ZG16B ZMIZ2 ZNF341 ZNF345 ZNF394 ZNF407 ZNF559 ZNF561 ZNF593 ZNF608 ZNF627 ZNF700 ZNF706 ZNF709 ZNF773 ZNF789 ZNF80

Column: mmc16.xlsx-UCEC-Var2
Caption: Table S15. DNA methylation changes of mRNA in the high CPI group across TCGA 33 cancer types, related to Figure 5
Genes (1844): A1CF A2M A4GNT AARD ABCA1 ABCA6 ABCA8 ABCA9 ABCB7 ABCC11 ABCC8 ABLIM1 ABO ACAN ACER1 ACOT9 ACR ACRBP ACSL4 ACSS3 ACVRL1 ADAM11 ADAM12 ADAMTS16 ADAMTS18 ADAMTS20 ADAMTSL2 ADARB2 ADCY2 ADCY8 ADCYAP1 ADD2 ADGRA1 ADGRG2 ADH4 ADHFE1 ADNP2 ADORA3 ADRA1A ADRA1D AFAP1L1 AFF2 AFF3 AGBL4 AGER AGTR1 AHNAK AHSP AIFM1 AJAP1 AKAP10 ALAS2 ALB ALDH1A2 ALDH2 ALDH3A1 ALDH3B1 ALDH5A1 ALDOB ALG13 ALKAL1 ALKBH3 ALOX15 ALS2CL ALX1 ALX4 AMBN AMER1 AMER2 AMMECR1 AMOT ANGPTL5 ANKRD11 ANKRD2 ANKRD30BL ANKRD33 ANKRD34C ANKRD55 ANKRD7 ANKS1B ANKUB1 ANO2 ANO5 ANO7 ANOS1 ANPEP ANXA9 APBB1IP APC APCDD1L APOBEC3A APOBEC3C APOBEC4 APOL1 APOL2 APOOL AQP8 ARAF ARAP1 AREG ARGFX ARHGAP20 ARHGAP4 ARHGAP6 ARHGEF6 ARHGEF9 ARL4C ARMCX1 ARMCX2 ARMCX3 ARMCX4 ARMCX5 ARMCX6 ARMS2 ARX ASAH1 ASB4 ASCL4 ASIC2 ASPA ASPG ATG4A ATMIN ATP10B ATP13A4 ATP13A5 ATP1A2 ATP1B2 ATP5MC2 ATP6AP1 ATP6V1G3 ATP7A ATP8B3 ATRX AURKB B3GNT7 B4GALT6 BAK1 BCAP31 BCAS1 BCL6B BCOR BCORL1 BDKRB1 BEST3 BEX3 BEX4 BEX5 BHLHA9 BHLHE22 BHLHE23 BHMT2 BLK BMP3 BMP4 BNC1 BNIP3 BPIFA2 BPIFA3 BPIFB3 BPIFB4 BRCA1 BRD4 BRINP3 BRS3 BRSK1 BRWD3 BSND BST2 BTN3A1 BTNL3 C10orf120 C10orf53 C10orf90 C11orf87 C12orf42 C12orf43 C12orf71 C14orf180 C16orf89 C19orf33 C1GALT1C1 C1QA C1QC C1QL2 C1QTNF3 C1QTNF4 C1QTNF7 C1QTNF9B C1S C1orf198 C20orf202 C3AR1 C4BPB C5AR2 C5orf47 C5orf52 C9orf152 CA10 CA3 CA6 CACNA1A CACNA1B CACNA1F CACNB2 CACNG6 CACNG8 CADPS CALCB CAPG CAPN13 CAPN2 CAPN9 CARD11 CARD18 CARD19 CARTPT CASP5 CATSPER3 CAV2 CAVIN3 CBLN2 CBLN4 CBX5 CCDC120 CCDC160 CCDC178 CCDC181 CCDC196 CCDC22 CCDC39 CCDC8 CCIN CCK CCL14 CCL16 CCL23 CCL4 CCL7 CCN6 CCNI2 CCNQ CD19 CD2 CD248 CD300A CD300C CD300LB CD5 CD79A CD84 CD9 CD99L2 CDH10 CDH13 CDH15 CDH17 CDH23 CDH26 CDH4 CDH7 CDH8 CDK18 CDKL5 CDYL2 CEACAM19 CEACAM20 CELF2 CELF4 CENPI CEP55 CEP78 CER1 CES5A CFAP107 CFAP20DC CFAP46 CFAP91 CFAP96 CFHR5 CGA CGAS CGB1 CGB2 CHAT CHCHD5 CHL1 CHM CHMP1B CHRDL1 CHRDL2 CHRNA2 CHRNB1 CHRNB4 CHRNG CHST15 CHST4 CHST7 CHST8 CIDEA CIMAP1A CIRBP CIZ1 CLC CLCA1 CLCN5 CLDN14 CLDN15 CLDN16 CLDN17 CLEC10A CLEC1A CLEC3B CLEC4G CLIP3 CLMP CLRN1 CLSTN2 CLVS2 CLXN CNEP1R1 CNGA4 CNKSR2 CNR1 CNTN4 CNTNAP5 COG2 COL22A1 COL4A5 COL6A5 COL6A6 COL9A1 COMMD10 CORIN COX4I2 COX7B CPA3 CPLANE1 CPM CPN1 CPXM1 CPXM2 CPZ CRB1 CRCT1 CRH CRHBP CRHR2 CRIPTO3 CROCC CRTAC1 CRYAB CRYBB2 CRYBB3 CRYBG2 CSDC2 CSMD2 CSMD3 CSRNP3 CSRP3 CSTF2 CTPS2 CTRB2 CTRC CTXN3 CUZD1 CXCL1 CXCL12 CXCL17 CXCL6 CYP1A2 CYP20A1 CYP2A13 CYP2C19 CYP2E1 CYP2F1 CYP2W1 CYP3A43 CYP4F2 CYP7A1 CYP7B1 CYTL1 DACH2 DAOA DAPK3 DBH DBX1 DCAF12L1 DCAF12L2 DCC DCHS1 DCHS2 DCT DEFB115 DEFB132 DEFB134 DEMA1 DEPDC7 DEUP1 DGAT2 DGKK DHRS7C DHX40 DIAPH2 DIO3 DIPK2B DKC1 DKK1 DKK2 DLEU7 DLGAP4 DLX5 DMTN DNAAF4 DNAAF6 DNAH5 DNAI2 DNAJB6 DNAJC12 DNASE1L1 DNM3 DOCK11 DOCK2 DOK3 DOK4 DOK5 DPP6 DPPA4 DPY19L2 DPYSL2 DPYSL4 DRC11 DRC7 DRD1 DRD5 DRGX DSC3 DSCAM DSCAML1 DTNA DUSP9 DYDC1 DYNLT4 DYRK2 ECE2 ECPAS ECRG4 EDA EDIL3 EDN2 EFNB1 EFS EGFL6 EGFLAM EGLN1 EHHADH EIF5A2 EIF5AL1 ELAC1 ELAVL2 ELF4 ELF5 ELK1 ELN ELOVL2 EMB EMD EN1 ENPP6 ENTPD4 EPB41L3 EPM2AIP1 EPO EPOR EPSTI1 EREG ERG ERMN ESCO2 ESR1 ESRRB ESX1 ETS1 EVI5 EVX1 EXPH5 EYA4 F8 FA2H FABP3 FAM107B FAM110B FAM120C FAM124B FAM133A FAM135B FAM170B FAM186A FAM199X FAM204A FAM209B FAM24B FAM3A FAM43B FAM90A1 FANK1 FAR2 FARP1 FATE1 FBLL1 FBXL5 FBXO17 FBXW12 FCRLB FCSK FERD3L FEV FEZF2 FGB FGD2 FGD5 FGF1 FGF10 FGF13 FGF2 FGF5 FGF8 FGFR4 FGL1 FIGLA FIGNL1 FIMP1 FITM1 FLACC1 FLG FLG2 FLI1 FLNA FNDC1 FNDC7 FOXE1 FOXI2 FOXO4 FOXP2 FPGS FPR2 FPR3 FREY1 FRG1 FRMPD4 FSD1L FSD2 FTHL17 FUNDC1 FUNDC2 FURIN FUT4 G6PC2 GAB3 GABBR2 GABRA1 GABRA2 GABRA4 GABRA5 GABRB2 GABRE GABRG1 GABRG3 GABRQ GABRR3 GAD2 GAL3ST2 GALNT13 GALNT17 GALNT7 GALNTL6 GALR1 GALR2 GAP43 GATA1 GATA4 GCM2 GCNT2 GDAP1L1 GDF10 GDI1 GET4 GFRA1 GFRA4 GGACT GH1 GIMAP5 GIP GIT1 GJC3 GJD2 GK GLA GLIS1 GLRA2 GLRA3 GLRX2 GLT1D1 GLUD2 GNAL GNAS GNG2 GNL3L GNRHR GOLM2 GOLT1A GPC3 GPC4 GPKOW GPM6B GPR101 GPR12 GPR139 GPR142 GPR15 GPR173 GPR26 GPR50 GPR62 GPR83 GPRASP1 GPRASP2 GPRASP3 GRAMD1B GRAMD2A GREB1 GRIA1 GRIA4 GRIK1 GRIK3 GRIK5 GRIN2A GRIN2B GRIN3A GRIP2 GRIPAP1 GRM3 GRM4 GRM6 GRM7 GRM8 GRP GSG1 GSPT2 GSTM2 GTSF1L GUCA1A GUCY2F GYPA GYPB GYPE GZMK H3C1 H3C12 H4C4 HAMP HAND2 HAO1 HAO2 HCK HDAC6 HDAC8 HDC HDIP1 HDX HEATR9 HENMT1 HEPN1 HES2 HHIP HHLA2 HIGD1B HLA-DOA HLA-DQB2 HLA-F HMGB3 HMGCLL1 HMGN5 HMHB1 HNRNPH2 HOXA4 HOXB3 HPD HPRT1 HPS4 HPSE2 HS3ST2 HS3ST4 HS3ST6 HSD11B1L HSD17B13 HSD17B3 HSP90AA1 HSPA1A HSPB3 HTATSF1 HTR1A HTR1B HUWE1 HYDIN HYLS1 IBSP ICAM1 IDH3G IDS IFI30 IFIT2 IFIT3 IFNA7 IFNG IFNGR2 IFNL3 IGBP1 IGF1 IGFL1 IGFL2 IGFL4 IGSF21 IGSF22 IGSF9B IHO1 IKBKG IKZF4 IL11 IL13RA1 IL16 IL17B IL1RAPL2 IL2 IL20 IL24 IL36R IL4 IL4I1 IL5RA INAVA INMT INS INTS6L IP6K3 IQSEC1 IQSEC3 IRAK2 IRAK3 IRF4 IRF8 IRS4 IRX1 IRX2 IRX6 ITGA4 ITGA8 ITGB3 ITIH2 ITIH6 ITK IVL IZUMO1 JAM3 JCAD JSRP1 KCNA1 KCNA3 KCNA4 KCNA5 KCND1 KCND2 KCNE3 KCNG1 KCNH8 KCNIP4 KCNJ3 KCNJ9 KCNK10 KCNK16 KCNK2 KCNK9 KCNMB1 KCNQ5 KCNT2 KCP KDF1 KDM2A KDM2B KEL KERA KHDC1 KHDC1L KIAA0930 KIAA1549L KIF21B KIF2B KIF4A KIFC1 KIRREL1 KLF8 KLHL13 KLHL17 KLHL28 KLHL30 KLK13 KLK15 KLK5 KLK9 KLRD1 KNG1 KRABD3 KRABD4 KRT12 KRT16 KRT17 KRT2 KRT20 KRT24 KRT26 KRT28 KRT3 KRT7 KRT71 KRT74 KRT76 KRT77 KRT79 KRT85 KRT9 KRTAP10-11 KRTAP3-1 KRTAP4-1 KRTAP4-3 KRTAP4-4 KRTAP4-5 KRTAP4-8 KRTAP5-10 KRTAP5-11 KRTAP5-7 KRTAP5-8 KRTAP9-8 LACTB LAGE3 LAMB3 LAMP2 LARGE2 LARP1 LAS1L LAT LAYN LCE1B LCE1C LCE1D LCE1E LCE1F LCE2A LCE2B LCE3D LCE6A LCMT2 LCP2 LDAH LDLR LDOC1 LEMD1 LEUTX LHCGR LHFPL3 LHX8 LILRA5 LIME1 LIMS1 LINGO4 LIPJ LMTK1 LMX1A LONRF3 LOXHD1 LPO LRCH2 LRFN5 LRP3 LRRC18 LRRC25 LRRC3 LRRC36 LRRC41 LRRC55 LRRK1 LRRK2 LRRN1 LSAMP LSM12 LSP1 LST1 LTA LTB4R2 LTC4S LTK LVRN LY9 LYZL2 LZTS1 MACC1 MADCAM1 MAEL MAG MAGEE1 MAGEE2 MAGEH1 MAGEL2 MAGI2 MAGT1 MAJIN MAMDC2 MAMLD1 MAOA MAP1A MAP3K7CL MAP6 MAP7D3 MAPDA MAPK10 MAPK8 MARCO MAS1 MASP2 MATCAP1 MB MBL2 MBNL1 MBNL3 MBTPS2 MCHR2 MCMDC2 MCTS1 MDGA2 ME1 MECP2 MED12 MEDAG MEGF10 MEIOB MEOX2 MEP1B MESP2 MEST MFRP MGAT5B MID2 MINPP1 MKRN3 MLH1 MLIP MMGT1 MMP12 MMP13 MMP19 MMP24 MMP27 MMP3 MOG MORC4 MORF4L1 MORF4L2 MOS MPG MPIG6B MPP1 MPV17L MRGPRG MRGPRX2 MROH7 MRPS25 MS4A10 MSC MSN MSTN MSX1 MTAP MTCL3 MTCP1 MTM1 MTMR1 MTMR2 MTMR8 MTNR1B MUC17 MYBPHL MYCT1 MYDGF MYF6 MYH4 MYH7B MYH8 MYL9 MYMK MYO15B MYO3A MYO7A MYOT MYT1L N4BP3 NAALAD2 NALF2 NANOS2 NAP1L2 NAT16 NAV2 NAV3 NCALD NCAM2 NCKAP5 NCLN NCOA7 NDC1 NDP NDST1 NDUFA1 NDUFB11 NDUFS7 NECAB1 NEFL NEFM NELL1 NETO1 NEURL1 NFYB NGB NGF NGFR NHLH2 NHSL2 NIPAL4 NKAIN3 NKAIN4 NKAP NKPD1 NKRF NKX2-2 NKX6-2 NLRP10 NLRP3 NLRP5 NLRX1 NMB NMUR2 NOL4 NONO NOS1 NOVA1 NPAS4 NPBWR1 NPBWR2 NPHS2 NPS NPTX1 NPTX2 NPW NPY NPY2R NPY5R NR0B1 NR0B2 NR2E1 NRG1 NRG3 NRK NSDHL NTF3 NTM NTRK3 NTS NUAK1 NUDT11 NUDT17 NUP210 NUP93 NUSAP1 NUTM1 NWD2 NXPE2 NXPH2 NYNRIN OBI1 OBP2B OC90 OCM2 OCRL ODAD2 OGT OLFML1 OLIG2 OOSP2 OPCML OPHN1 OR10A3 OR10A4 OR10G2 OR10G3 OR10P1 OR10S1 OR11H12 OR14C36 OR2A1 OR2A12 OR2AG1 OR2B2 OR2L2 OR2M5 OR2T27 OR2Z1 OR4D1 OR4D11 OR4F5 OR4M2 OR4S2 OR51B4 OR51B6 OR51E2 OR51M1 OR51Q1 OR51V1 OR52B2 OR52K2 OR52L1 OR52N2 OR56A3 OR5AS1 OR5AU1 OR5B3 OR5H1 OR5K2 OR5P2 OR5P3 OR6A2 OR6B3 OR6C65 OR6C74 OR6F1 OR6V1 OR7G1 OR8K3 OR9G4 OR9Q1 OSBPL6 OTOF OTOP1 OTOR OTP OTUD5 OVCH2 OVGP1 P2RY12 P4HA2 P4HA3 PABIR2 PABIR3 PADI3 PADI4 PAG1 PAGE1 PAGE4 PAPPA PARP10 PARVG PATE1 PATE3 PATE4 PAX4 PBDC1 PCDH11X PCDH11Y PCDH17 PCDH19 PCDH8 PCDHA1 PCDHB1 PCSK1 PCSK1N PCSK2 PDE1C PDE4B PDE6H PDPN PDYN PDZD11 PDZD4 PEBP4 PEG3 PENK PF4 PGA3 PGA5 PGAP4 PGK1 PGLYRP3 PGLYRP4 PGRMC1 PHACTR3 PHF6 PHF8 PHGDH PHGR1 PHKA1 PHKA2 PHOX2B PHYHIP PIGA PIK3R6 PIM2 PIMREG PIP5K1C PJA1 PKD1L2 PKD1L3 PKIA PKN3 PLA2G3 PLA2G4D PLAAT1 PLAC1 PLAC8 PLBD1 PLEKHN1 PLIN1 PLIN2 PLK5 PLP1 PLP2 PLPP5 PLXNA3 PNLIP PNLIPRP1 PNLIPRP3 PNMA8B PNMT PNOC PODN POLA1 POM121L12 POSTN POTEA POTED POU1F1 POU2AF3 POU3F3 POU3F4 POU4F2 POU4F3 POU5F1 POU6F2 PPFIA2 PPIAL4G PPP1R16A PPP1R16B PPP1R3F PPP2CB PQBP1 PRAF2 PRAMEF11 PRAMEF12 PRAMEF2 PRB1 PRB3 PRDM13 PRDM2 PRDM5 PRDM8 PRDM9 PRICKLE2 PRICKLE3 PRKAR1B PRKCB PRKG1 PRKG2 PRL PRLH PRLHR PRLR PRM1 PRM2 PRMT7 PRMT8 PROP1 PROS1 PRPF4 PRPH2 PRR29 PRR32 PRR5L PRRG1 PRRX2 PRSS54 PRSS55 PSMD10 PSMD7 PSME3IP1 PTAR1 PTBP1 PTCHD4 PTH PTPN5 PTPRH PTPRN PTPRO PTPRR PTPRT PURG PUS3 PXDN PYY PZP QPRT QRFPR R3HDM4 RAB12 RAB33A RAB39B RAB42 RAB43 RAB5IF RADX RAI2 RALYL RAMP1 RAP2C RAPGEF2 RARRES1 RASGRP3 RAVER2 RBFOX1 RBM3 RBMX RBP2 RBP3 REPS2 RESP18 RETNLB RFTN2 RGPD8 RGR RGS22 RHBDD1 RIC3 RIPOR3 RLIM RLN3 RNASE13 RNASE2 RNASE4 RND3 RNF113A RNF122 RNF128 RNF212 RNLS ROBO3 RP2 RPL10 RPL17 RPL36A RPL39 RPS2 RPS6KA6 RPS6KL1 RSAD1 RSPO2 RSPO4 RTL3 RTL8A RTL8B RTL8C RTN3 RTP2 RXFP1 RYR2 S100A11 S100A13 S100A2 S100A6 S100A8 S100B SARAF SCGB2A1 SCN3A SCNN1B SCP2D1 SCRN1 SDR16C5 SDR42E1 SEC14L3 SEC16B SEL1L2 SEL1L3 SEMA3G SEMA7A SEMG1 SERPINA11 SERPINA12 SERPINA3 SERPINA6 SERPINB8 SERPIND1 SERTAD4 SFMBT2 SFRP2 SFT2D3 SFTPC SGCG SGCZ SGIP1 SH2D1B SH2D6 SH3BGRL3 SHANK1 SHISA2 SHISAL2B SHKBP1 SHROOM2 SHROOM4 SIAH3 SIGLEC15 SIGLEC9 SIRAL2 SIRPG SKAP1 SLC10A3 SLC10A6 SLC11A1 SLC11A2 SLC13A1 SLC13A5 SLC15A1 SLC16A2 SLC16A3 SLC18A1 SLC18A3 SLC1A6 SLC22A16 SLC22A3 SLC22A6 SLC22A9 SLC23A3 SLC24A2 SLC25A14 SLC25A43 SLC25A5 SLC25A51 SLC25A53 SLC26A9 SLC2A2 SLC2A5 SLC2A9 SLC32A1 SLC34A1 SLC35A2 SLC35F3 SLC35F4 SLC35F6 SLC36A2 SLC38A2 SLC4A1 SLC5A1 SLC5A7 SLC5A8 SLC6A11 SLC6A15 SLC6A17 SLC6A3 SLC6A5 SLC6A7 SLC6A8 SLC9A3 SLC9A6 SLC9A7 SLC9C2 SLCO4C1 SLFN13 SLITRK1 SLITRK3 SLITRK4 SLN SLURP1 SMAD3 SMAD5 SMARCA1 SMCO1 SMOC1 SNORC SNTG1 SNTG2 SNX12 SNX32 SORCS1 SORCS3 SOX11 SOX3 SOX8 SP140L SP6 SPACA3 SPACA5 SPAG16 SPAG17 SPANXN1 SPARC SPARCL1 SPATA3 SPATA31A6 SPATA9 SPDEF SPDYC SPEG SPEM2 SPHKAP SPI1 SPIDR SPIN4 SPMIP3 SPMIP8 SPON1 SPRN SPRR1B SPRR4 SPTBN2 SRARP SRC SRD5A2 SRGAP3 SRPX SRRM4 SSTR1 SSTR4 ST8SIA4 ST8SIA5 STAG2 STAR STEAP4 STEEP1 STING1 STK26 STMN2 STX1A SUN3 SUV39H1 SWI5 SYCE1 SYN1 SYN2 SYN3 SYNC SYNE3 SYNPO2L SYNPR SYP SYT15 SYT2 SYT6 SYT9 SYTL4 TAAR2 TAAR5 TAAR9 TAB3 TAC3 TACR3 TAF1 TAF7L TAF9B TAFA5 TAGAP TAGLN TAL2 TANC2 TAP2 TARM1 TAS2R40 TASOR TBC1D10C TBC1D21 TBC1D25 TBC1D3 TBC1D3C TBC1D3H TBC1D8B TBX1 TBX5 TBXT TCEA2 TCEAL2 TCEAL3 TCEAL5 TCEAL6 TCEAL7 TCEAL8 TCERG1L TCF12 TCF20 TCIM TCP10L TDRP TECTA TECTB TEKT1 TEKT4 TEKTIP1 TEKTL1 TENM1 TENT5D TEX15 TEX28 TEX44 TEX55 TFE3 TFEC TFPI TGFB1I1 TGIF2LY TGM1 THOC2 THSD7B TIAM1 TIGIT TIMM17B TIMP4 TINCR TIPE2 TLDC2 TM4SF1 TM4SF18 TM4SF5 TMCC3 TMCO1 TMEFF2 TMEM108 TMEM132C TMEM132D TMEM164 TMEM171 TMEM174 TMEM176B TMEM185A TMEM196 TMEM202 TMEM212 TMEM216 TMEM231 TMEM252 TMEM255A TMEM31 TMEM88 TMPRSS11B TMPRSS11E TMPRSS13 TMPRSS3 TMPRSS6 TMSB15A TMSB4X TMT1B TNFAIP2 TNNI1 TNNI2 TNNT2 TNNT3 TNP2 TNR TOR4A TP73 TPH1 TPRG1 TPSG1 TPTE TRAT1 TRIM17 TRIM31 TRIM40 TRIM58 TRIM59 TRIM67 TRIM72 TRIM75 TRMT2B TRO TRPA1 TRPC4 TRPM8 TSC22D3 TSNAXIP1 TSPAN10 TSPAN14 TSPAN18 TSPAN2 TSPAN6 TSPYL2 TSPYL5 TSR2 TTLL10 TTR TTYH1 TUSC3 TWIST1 TXNDC2 TXNRD1 TYR TYRO3 UBE2A UBE2E3 UBL4A UBQLN2 UCHL1 UCN UGT2B15 UMODL1 UNC119 UNC13D UNC5D UPF3B UPRT UQCR11 USP11 USP4 USP46 USP50 USP51 USP54 UTF1 UTP14A UTP25 UXT VBP1 VCF2 VENTX VHLL VIPR2 VMA21 VN1R1 VNN1 VPREB1 VPS13A VSIG1 VSIG8 VSTM2B VSX1 VWC2 VXN WDR17 WDR44 WDR45 WDR59 WFDC1 WFDC12 WIF1 WNK3 WNK4 WNT16 WNT5B WRAP73 WWP2 XIAP XKR6 XYLB YIPF6 ZBED8 ZBTB16 ZBTB33 ZBTB47 ZC4H2 ZCCHC12 ZCCHC7 ZDHHC15 ZDHHC9 ZFAT ZFHX4 ZFP3 ZFP42 ZFP92 ZFPM1 ZFR2 ZFYVE19 ZG16 ZIC3 ZIK1 ZIM2 ZKSCAN7 ZMAT1 ZMIZ2 ZNF132 ZNF135 ZNF182 ZNF185 ZNF214 ZNF229 ZNF257 ZNF275 ZNF280C ZNF285 ZNF300 ZNF311 ZNF334 ZNF354C ZNF385D ZNF41 ZNF418 ZNF449 ZNF454 ZNF469 ZNF485 ZNF501 ZNF506 ZNF532 ZNF554 ZNF560 ZNF568 ZNF57 ZNF578 ZNF582 ZNF587 ZNF595 ZNF606 ZNF630 ZNF662 ZNF667 ZNF674 ZNF677 ZNF683 ZNF704 ZNF705A ZNF709 ZNF717 ZNF718 ZNF727 ZNF735 ZNF75A ZNF75D ZNF804B ZNF81 ZNF821 ZNF875 ZNF98 ZSCAN1 ZSCAN12 ZXDA

Column: mmc16.xlsx-UVM-Var2
Caption: Table S15. DNA methylation changes of mRNA in the high CPI group across TCGA 33 cancer types, related to Figure 5
Genes (1324): A4GALT AANAT ABCA1 ABCG2 ABHD14A ABHD17C ABHD5 ABHD6 ACADVL ACER2 ACSL3 ACSS1 ACTBL2 ACTR1A ACTR8 ACVR1C ACVRL1 ADAMTS1 ADAMTS14 ADAMTS19 ADAMTSL4 ADCY10 ADCY2 ADCY4 ADCY6 ADCY9 ADM ADORA2B ADPRH ADRA1A ADRA1D AFG1L AGBL3 AGO3 AGT AGTR1 AHSP AK2 AKR1A1 AKR1B15 AKR7A2 ALDOC ALG3 ALG6 ALOX15B ALOX5AP ALX4 AMBRA1 AMER2 AMPD2 ANAPC7 ANGPT4 ANGPTL1 ANGPTL2 ANKRD17 ANKRD29 ANKRD54 ANKZF1 ANO1 ANP32B AP1AR AP2A2 AP2M1 AP3B1 AP3B2 APH1B APLP1 APOC1 APOE ARFGEF3 ARFIP1 ARFIP2 ARHGAP11A ARHGAP24 ARHGAP27 ARHGEF10L ARHGEF26 ARHGEF35 ARHGEF5 ARID1A ARID3B ARID3C ARL13A ARL6IP4 ARLN ARMC8 ARMC9 ARNT2 ARR3 ARSD ARSI ASAP3 ASCC1 ASCC2 ASF1B ASTN1 ATAD3B ATG12 ATL1 ATP10A ATP11B ATP12A ATP13A3 ATP1B3 ATP2B4 ATP4A ATP6V0B ATP6V1A ATXN1 ATXN7L1 AURKAIP1 AVPR1B AWAT2 AZI2 B3GALNT2 BATF3 BBS10 BBS12 BCAS4 BCL2A1 BCL6B BCS1L BDH1 BHLHA15 BHLHE22 BICDL2 BLTP3B BMP2K BNC1 BNC2 BOLA2 BRD10 BRD9 BSN BST2 BTBD10 BTBD17 BTBD6 BTF3L4 BTN3A2 C10orf95 C11orf52 C12orf42 C16orf78 C16orf86 C1orf159 C1orf21 C1orf216 C3 C3orf62 C3orf70 C6orf89 C8G C9orf85 CA12 CACNA2D2 CACNB4 CACNG6 CACTIN CALCA CALHM2 CALHM5 CAMTA1 CAPN6 CARD8 CASP2 CASP3 CASP9 CASQ1 CATIP CATSPERZ CBX4 CCAR1 CCDC106 CCDC170 CCDC24 CCDC39 CCDC42 CCDC43 CCDC50 CCDC63 CCDC86 CCDC87 CCDC90B CCNB2 CCNB3 CCNC CCNI CCNL1 CCNL2 CCS CD14 CD200R1 CD2AP CD2BP2 CD70 CD8A CDCA7 CDH10 CDH23 CDH26 CDV3 CDYL2 CEACAM1 CELA2A CELA3A CELA3B CEP43 CEP63 CES4A CETN3 CFAP157 CFAP251 CHAF1A CHCHD2 CHCHD4 CHD4 CHFR CHN1 CHRNE CHST1 CHST2 CHST3 CHSY1 CIAO1 CIMAP1C CIMIP1 CIMIP2B CIMIP2C CIMIP4 CIP2A CLCA2 CLCN2 CLCN3 CLDN6 CLEC14A CLEC1B CLEC4A CLGN CLINT1 CLIP1 CLPTM1L CMBL CMKLR1 CMPK1 CMTR1 CNDP1 CNPY1 CNTN4 COA7 COL14A1 COL26A1 COL6A2 COL6A5 COL6A6 COMMD5 COMMD8 COX17 COX4I2 CPLX2 CPLX3 CPNE5 CPSF1 CPT2 CRACDL CRACR2B CREB5 CREBRF CRELD1 CRIPTO3 CRKL CRLF3 CRY2 CRYAB CRYGS CSMD3 CSRP1 CSTF3 CT55 CTDSPL CTDSPL2 CTNS CTSA CTSZ CTTNBP2NL CXCL1 CXCL14 CXCL17 CYB561 CYB561D1 CYB5R3 CYFIP1 CYP11B2 CYP26A1 CYP26C1 CYP2D7 CYP2S1 CYP4F22 CYP4V2 CYSRT1 CYTH2 DALRD3 DAW1 DBNDD1 DCAF8L2 DCP1A DDX24 DDX54 DEF6 DEFB129 DENND5B DGKB DHDDS DHRS7 DHX30 DHX32 DHX9 DISP3 DKK1 DLX4 DNA2 DNAH1 DNAH14 DNAJA3 DNAJB14 DNAJB4 DNAJC13 DNAJC16 DNAJC19 DNAJC5 DNMT3A DNTTIP2 DOCK3 DOHH DPP6 DSE DST DTD1 DUS3L DUSP23 DUSP5 DVL1 DYNC2I1 DYNLT2B DYNLT5 DZIP1L DZIP3 EAF1 EAPP EBF2 EBF3 ECHDC2 EEF1A1 EEF1D EFCAB13 EFNA5 EIF1 EIF3M EIF5A2 ELK3 ELK4 ELN EMX2 EN1 ENG ENO1 ENOSF1 ENPP5 ENSA ENTREP2 EPHA7 EPO ERCC2 ERGIC1 ERICH6B ESRP1 ESYT3 ETHE1 ETV2 EVA1B EXOC6 EXOSC10 EXOSC7 EZHIP F5 FABP2 FABP6 FADS3 FAH FAM131A FAM151B FAM162A FAM219A FAM47A FASTK FATE1 FBXL19 FBXO2 FBXO34 FBXO7 FBXW12 FCGRT FCRL4 FERMT2 FERMT3 FES FGB FGF8 FGFBP2 FHL1 FKBP5 FKBP6 FKBPL FLG2 FLRT3 FMN2 FMR1NB FNBP1L FNDC3A FNDC3B FNDC4 FOS FOXD1 FOXL1 FRMD4A FRMD5 FRY FRZB FSCN2 FSTL4 FTHL17 FUCA1 FXR1 FXR2 FXYD7 FYTTD1 FZD2 G0S2 G6PC2 GABRA5 GAD1 GAD2 GALNT6 GART GAS2 GATB GATD1 GBGT1 GCSH GDF15 GDF9 GEMIN7 GFM1 GFRA1 GIMAP1 GJA9 GJC3 GKN1 GLB1 GLIPR1 GLIPR1L1 GLIS2 GLP1R GLRB GNAL GNG5 GNL3 GNS GOLGA4 GOLGA8A GOLIM4 GOLT1A GOSR2 GPAT4 GPATCH8 GPBP1 GPC6 GPR12 GPR148 GPR157 GPRIN2 GPS1 GPT GRAMD2B GRIA3 GRIN2C GSPT1 GSPT2 GTF2A2 GTF3C6 GUCY1B1 GYPC GZF1 H2AC8 H2AP HAGHL HAO1 HAPLN2 HEATR1 HECTD1 HEPACAM2 HES2 HFE HID1 HIGD2A HLA-DMA HLA-G HLF HMGA2 HMGB1 HMGCS1 HMX2 HNRNPA2B1 HPN HRK HS3ST3B1 HS6ST1 HSPA14 HTN3 HTR1F HTR2B HTR3B HUS1B HYAL1 HYAL3 ICA1L IFIT2 IFNGR2 IFT80 IGDCC4 IGF2BP1 IGSF11 IGSF9 IL12A IL17RB IL20RB IL33R IL6 ILDR1 IMPG2 INAFM1 INKA1 INSL5 INTS6 IP6K2 IRAK3 IRF2BPL IRF9 IRX5 ISL2 ITGA2 ITGA4 ITPR2 ITPRIP ITPRIPL1 JAGN1 JAK1 JUN KAT2B KAT6B KATNAL1 KBTBD12 KBTBD6 KCNE3 KCNIP3 KCNJ3 KCNK17 KCNMB2 KCNS1 KCNV1 KCTD13 KCTD6 KIAA1143 KIAA1210 KIAA2013 KICS2 KIF27 KIF3A KIF9 KIR3DL3 KIT KLHDC4 KLHDC9 KLHL10 KLHL2 KLHL24 KLK10 KLKB1 KNDC1 KNSTRN KRCC1 KRT14 KRT222 KRT24 KRT81 KRTAP19-8 KRTAP9-3 KRTCAP2 LACRT LAMA1 LAMA5 LAMB3 LARS2 LCE1B LCE2B LDAF1 LDHD LDLRAD3 LEMD2 LEPROT LEUTX LGALS12 LGALS3BP LGI2 LIF LIMD1 LIPG LIPT2 LMAN1L LMBR1L LMCD1 LMLN LMNA LMO1 LMX1A LOC728392 LOC728743 LOXL4 LRCH3 LRP3 LRP4 LRPAP1 LRRC2 LRRC3 LRRC4 LRRC71 LRRC8C LRRN2 LTBP1 LTF LY6G5C LYPLA1 LYPLA2 LYSMD2 MACO1 MADD MAFG MAGEF1 MAGOH MAML3 MAN2C1 MAOB MAP10 MAP1S MAP3K7CL MAP4 MAP4K5 MAP6 MAPKAP1 MATR3 MBNL1 MC4R MCC MCCC1 MCCC2 MECOM MED7 METTL16 METTL27 METTL5 MFAP1 MFAP3 MFN1 MFSD2A MGA MGAT5B MIA2 MICU2 MKS1 MNX1 MORC2 MPPED1 MR1 MRAP2 MREG MRGPRF MRGPRX4 MRM3 MROH1 MRPL20 MRPL44 MRPS12 MRPS25 MRPS26 MRPS34 MSGN1 MT1M MT2A MTA3 MTERF4 MTMR14 MUC13 MUCL1 MYH15 MYLIP MYO1C MYO1D MYO1E MYO7A NAALAD2 NADSYN1 NAT1 NCAN NCK2 NDST3 NDUFA9 NDUFAF3 NDUFC1 NDUFS2 NDUFS5 NDUFV1 NDUFV2 NEBL NECTIN3 NEDD1 NEIL1 NEK10 NEMP2 NEUROG2 NFE2 NFE2L1 NFIL3 NFYC NGFR NHERF2 NHP2 NICN1 NKAIN4 NKX2-1 NKX2-8 NLGN1 NLGN4X NME3 NMNAT1 NOAZFP NOPCHAP1 NPB NPM2 NPPB NQO2 NR1I2 NREP NRG1 NRSN1 NRSN2 NSMCE3 NSUN3 NTF4 NUDCD3 NUDT16 NUDT6 NUP188 NUP42 NYNRIN OAT OGFOD3 OPCML OR11A1 OR1C1 OR1N1 OR4F5 OR5K3 OR5K4 ORC1 ORC5 OSCP1 OSTC OTOP3 OTUB2 OTUD6A OTX1 OVOL2 OXCT1 OXTR PACC1 PACS2 PACSIN1 PADI2 PAFAH2 PAGE2 PAGE2B PAK2 PALM2AKAP2 PAN2 PAPLN PAPPA PAQR6 PARL PARS2 PARVB PASK PAX5 PBX2 PCDHB12 PCNX3 PCNX4 PDE11A PDE4B PDGFRB PDIA5 PDK4 PDP2 PDYN PECR PER3 PEX11G PFDN2 PFKP PGBD2 PHC3 PHETA2 PHLDA3 PIEZO2 PIGH PIGK PIGP PIGV PIK3C2B PIK3R4 PIP5K1B PIP5K1C PITPNB PKHD1L1 PKP4 PLA1A PLA2G5 PLA2R1 PLAU PLCD1 PLCL2 PLEKHF2 PLEKHG5 PLEKHM2 PLK2 PLK5 PNPLA4 PODXL2 POGZ POLE4 POLQ POLR1C POU2F2 PPARA PPDPFL PPEF1 PPFIA3 PPIL4 PPP2R5C PPT1 PRDM1 PRDM9 PRKAR2A PRKCG PRKCI PROS1 PRPF8 PRR13 PRR3 PRSS35 PRSS48 PSAP PSEN2 PSMC3IP PTGFR PTN PTPN2 PTPRE PTPRG PTPRZ1 PUSL1 PXDN PXN PYCARD PYGB PYHIN1 PYY QRSL1 RAB30 RAB41 RAB43 RAB5B RAB7A RABAC1 RAE1 RAET1G RAET1L RALGPS1 RAMP1 RANBP1 RARRES2 RARS1 RASA2 RASAL1 RASGRP2 RASSF10 RBBP4 REM2 RETNLB REV3L REX1BD RFX3 RGMA RGS10 RIC8A RIMS3 RINT1 RLF RMND1 RMP64 RNASE10 RNF11 RNF13 RNF152 RNF186 RNF19B RNF2 RNF222 RNF5 RORA RPAP1 RPF1 RPL15 RPL17 RPL22L1 RPL32 RPL35A RPRM RPS15A RPS6KC1 RPSA2 RPUSD3 RRP15 RSRC1 RTL8B RTP2 RUBCNL RUFY3 RUNDC3B RUNX2 RXFP4 RYBP S100A10 S100A11 S100PBP S1PR1 SACK1B SACK1F SACS SALL4 SAMD12 SAMD3 SAMD7 SATB1 SAV1 SCAF1 SCG5 SCN5A SCRT1 SDAD1 SDK2 SDR42E1 SEC22A SEC24D SEC31A SELENOV SEMA6D SERINC5 SERPINB6 SESN3 SETD2 SETDB2 SEZ6L SFPQ SGPL1 SH2D4A SH3D19 SH3GL1 SH3RF3 SHB SHISAL2A SHOX2 SHROOM2 SIDT1 SIGLEC12 SIM1 SIPA1L3 SKI SKIL SKOR1 SLC12A2 SLC12A8 SLC13A3 SLC13A4 SLC1A3 SLC22A16 SLC24A2 SLC24A4 SLC25A33 SLC25A38 SLC25A51 SLC26A5 SLC29A3 SLC30A4 SLC32A1 SLC35C1 SLC35D1 SLC35F2 SLC35G1 SLC37A1 SLC38A11 SLC41A3 SLC43A3 SLC51B SLC52A1 SLC5A7 SLC60A1 SLC66A3 SLC67A1 SLC6A12 SLC6A15 SLC6A20 SLC6A4 SLC6A9 SLC7A6 SLC9A1 SLFN11 SLIRP SLITRK2 SLK SMAP2 SMARCB1 SMC3 SMCO1 SMG8 SMPD3 SMPD4 SMR3A SNAP47 SNRK SNRNP40 SNRNP70 SNRPD1 SNRPD2 SNRPF SNTB1 SNTB2 SNTG2 SNX31 SNX4 SNX5 SOX14 SPEG SPG7 SPIB SPMIP3 SPOCD1 SPOCK3 SPRED1 SPTAN1 SPTSSA SPTSSB SQLE SRD5A3 SREBF1 SRM SRP19 SRPK2 SSPN SSR1 ST6GALNAC3 STAT4 STK33 STMN1 STMN4 STON2 SUDS3 SULF2 SULT1C4 SUPT4H1 SV2B SVIL SYCP3 SYNM SYNPO2 SYPL1 SYT1 SYT2 SZRD1 TAAR5 TAF5 TAGLN3 TANC1 TANK TBC1D1 TBC1D21 TBC1D22B TBC1D2B TBC1D4 TBC1D5 TBCB TBR1 TCF20 TCL1A TCP11L2 TEAD1 TEAD3 TECPR2 TECTB TENT5C TET3 TEX10 TEX9 TFAP2A TFCP2 TFDP1 TGFB2 TGFBR2 TGFBR3 TGFBRAP1 TGIF2LY TH TIGAR TIMD4 TIMELESS TIPE2 TLCD3B TLK2 TLL1 TLL2 TLR5 TLR8 TLX3 TMED7-TICAM2 TMEM100 TMEM101 TMEM108 TMEM151B TMEM181 TMEM192 TMEM212 TMEM215 TMEM232 TMEM240 TMEM259 TMEM263 TMEM273 TMEM31 TMEM35A TMEM41B TMEM50A TMEM53 TMEM59L TMEM62 TMEM65 TMEM82 TMPRSS13 TMPRSS7 TNFRSF12A TNFSF11 TNIP2 TNNI3K TNPO2 TNS4 TOGARAM1 TOLLIP TOR1B TOX2 TP53TG3B TPCN1 TPM1 TPRA1 TPRG1L TRAF1 TRAPPC3 TRAPPC9 TRAT1 TRDMT1 TRIM10 TRIM13 TRIM16 TRIM36 TRIM41 TRIM44 TRIM58 TRIM67 TRIM73 TRIM9 TRIOBP TRO TROAP TRPA1 TRPT1 TSGA10IP TSHZ1 TSLP TSN TSPEAR TTC31 TTI2 TUBA4B TUBB2B TUBB6 TUBD1 TUBGCP3 TWF1 TXLNA TXNDC12 UAP1L1 UBA3 UBAC2 UBD UBE2E3 UBE3A UBE4B UBL3 UBN1 UBP1 UBTF UCK2 UCN UCN2 UGT1A6 UGT1A8 UNC13C UNG UPF2 UQCRB URB1 USB1 USF1 USP1 USP19 USP22 USP24 USP30 USP39 VAMP2 VCAM1 VEPH1 VIPR1 VIRMA VOPP1 VPS33B VPS54 VPS8 VRK1 VWA5B2 VWA8 VWCE WASF2 WBP2 WDR18 WDR45B WDR49 WDR53 WFDC1 WFDC2 WFS1 WHR1 WNT4 WT1 XAB2 YBEY YIF1A YIPF3 YTHDF2 ZBBX ZBED8L ZBTB20 ZBTB22 ZBTB24 ZBTB4 ZC3H6 ZCCHC14 ZCCHC8 ZCWPW2 ZDBF2 ZDHHC22 ZFP92 ZMYM4 ZNF107 ZNF121 ZNF195 ZNF221 ZNF225 ZNF264 ZNF268 ZNF296 ZNF334 ZNF345 ZNF358 ZNF385A ZNF410 ZNF512 ZNF551 ZNF606 ZNF616 ZNF641 ZNF660 ZNF662 ZNF678 ZNF684 ZNF69 ZNF691 ZNF700 ZNF704 ZNF710 ZNF766 ZNF789 ZNF821 ZNF860 ZNF93 ZNHIT6 ZYG11B
